Paper: PMC11001930
Source: Rummagene, which extracts columns of genes from supplementary tables. Genes are given as human symbols even where the study used another organism, and not in the table's order.

Column: 42003_2024_6140_MOESM4_ESM.xlsx-Supplementary_Data_1-Unnamed_2
Genes (13): BCOR CREBBP CTNNB1 DROSHA FGFR1 MED12 MYC NOTCH1 NOTCH2 PAX5 PIK3CA TP53 WT1

Column: 42003_2024_6140_MOESM4_ESM.xlsx-Supplementary_Data_2-Supplementary_Data_2_Screen_Data
Genes (84): ACTB AFDN ARFRP1 ATP1B4 ATR AURKA AURKB BCL2L1 BIRC5 BUB1B CARS1 CBFB CDC73 CDK1 CDK9 CHEK1 CLTC CSNK1A1 DDB1 DDX6 DOT1L EIF3G H3-3A INTS4 KDM6A KIF11 KPNB1 KRT7 MDM2 MEN1 MTOR MYC NEDD8 NPM1 PAK4 PDPK1 PLK1 POLA1 POLA2 POLE PPP2R1A PRKCI PRPF8 PSMB2 PSMB5 PSMD1 PSMD13 PSMD2 RAC1 RACK1 RAD21 RAN RHEB RHPN2 RPL10 RPL26 RPL7 RPL7A RPS6 RPTOR RRM1 SBDS SF1 SFPQ SKP1 SMARCB1 SMC1A SMC3 SPTLC1 SPTLC2 SRSF2 TOP1 TOP2A TTK TXN U2AF1 UBA1 USP5 USP7 USP9X VCP WEE1 XPO1 ZRSR2

Column: 42003_2024_6140_MOESM4_ESM.xlsx-Supplementary_Data_2-Unnamed_1
Genes (54): ALYREF BARD1 BIRC5 CARS1 CCT4 CCT6A CDC40 CDC73 CDK1 CHEK1 CLTC DDB1 EIF4A3 ERCC3 GPX4 H3-3A KIF11 KPNB1 MCL1 MTOR NEDD8 PLK1 POLA1 POLA2 POLE PRPF38A PSMB2 PSMB5 PTPN11 RAD21 RBX1 RHEB RPL10 RPL11 RPL17 RPL23 RPL35A RPL5 RPL7 RPN1 RPS17 RPS19 RPS6 RRM1 SF1 SF3B1 SFPQ SRSF2 SRSF3 STAG2 UBA1 VCP XPO1 XRCC2

Column: 42003_2024_6140_MOESM4_ESM.xlsx-Supplementary_Data_2-Unnamed_2
Genes (49): AFDN ALYREF BIRC5 CCT4 CCT6A CCT7 CDC40 CDC73 CDK1 CDK7 CHEK1 CLTC COP1 DDB1 EIF4A3 GPX4 H3-3A KIF11 KPNB1 MCL1 NEDD8 PLK1 POLA1 POLA2 POLE PRPF38A PSMB5 PTPN11 RAD21 RBX1 RHEB RPL10 RPL17 RPL23 RPL35A RPL5 RPL7 RPS17 RPS19 RPS6 SF3B1 SMC3 SRSF2 SRSF3 STAG2 STIL UBA1 VCP XPO1

Column: 42003_2024_6140_MOESM4_ESM.xlsx-Supplementary_Data_2-Unnamed_3
Genes (24): BIRC5 CDC73 CDK1 CHEK1 CLTC DDB1 H3-3A KIF11 KPNB1 NEDD8 PLK1 POLA1 POLA2 POLE PSMB5 RAD21 RHEB RPL10 RPL7 RPS6 SRSF2 UBA1 VCP XPO1

Column: 42003_2024_6140_MOESM4_ESM.xlsx-Supplementary_Data_2-Unnamed_5
Genes (142): ACER1 ACTB AKT1 AKT3 ALK ARAF ARF1 ASAH1 ASAH2 AURKB AXIN1 BCL2 BCL2L1 BCL2L10 BIRC5 BRD2 BRD4 CA7 CASP8AP2 CCR4 CD19 CD33 CD79B CDC25C CDK1 CDK2 CDK5 CERS1 CERS6 CHEK1 CLTC CSF1R CSNK1A1 CUL1 CXCR4 DDB1 DHFR DNMT1 DRD2 EGFR EHMT2 EIF3G EIF5B ENPP3 ERBB2 ERBB3 ETV1 EWSR1 FGFR2 FGFR3 FYN GLI1 HDAC1 HDAC2 HDAC6 HDAC9 HGF HMGCS1 IDH1 IGF1 IGF1R IKBKE IL6 INSR INTS4 JMJD6 KDM1A KIF11 KPNB1 MAPK14 MAPKAP1 MCL1 MDM2 MED14 MET MLST8 MTOR NUP58 PDE4B PDE5A PDGFRB PGK1 PIK3CB PIK3CD PLA2G4B PLD1 PLK1 POLA1 POLA2 POLE PORCN PPID PPP2CA PPP3CC PRKCI PSENEN PSMB1 PSMB2 PSMB5 PSMD1 PSMD2 PTP4A3 RAC1 RAN RARA RARB RICTOR RPL10 RPL7 RPL7A RPS6 RPTOR RRM1 RXRA S1PR3 SFPQ SIRT1 SIRT2 SIRT4 SKP1 SLC34A2 SRC SSTR3 STAT5B TACC3 TIAM1 TOP2B TRIO TRPC6 TTK UBA1 UGCG USP13 USP14 USP5 USP7 USP9X VAMP1 VCP WEE1 WT1 XPO1

Column: 42003_2024_6140_MOESM4_ESM.xlsx-Supplementary_Data_2-Unnamed_6
Genes (109): AGXT AKT1 AKT2 AKT3 ALK APC ARFGAP1 ARG1 ATP1A3 ATP1A4 AURKB BAX BCL2L10 BIRC5 BRAF BRDT CA1 CASP8AP2 CD37 CDC25B CDC25C CDK1 CDK2 CDK9 CLK4 CLTA CLTC CPT1A CRBN CREB1 CTNNB1 CYP19A1 DDB1 DNMT1 EIF3G EIF5B ENPP3 ESR1 EWSR1 FGFR2 FNTB GLI1 GNRH1 GSK3A HDAC10 HDAC7 HGF IDH1 IGF1R IGF2 IKBKB INTS4 KDM1A KDM6A KIF11 KLF5 KPNB1 LCK LRRK2 LYPLA1 MED14 MET NEDD8 NFKB1 NR1D1 PARP2 PDGFRB PGK1 PIK3CG PLA2G4A POLA1 PPP2CA PPP3CB PRKCSH PSENEN PSMB2 PSMB5 PSMD1 PSMD2 PTGS2 PTK2 RAC1 RAD51 RICTOR RPL7 RPL7A RPS6 RPS6KB2 RRM1 SFPQ SIRT6 SIRT7 SPTLC2 SSTR3 STAT3 TACC3 TIAM1 TNKS TOP1 TOP2A TOP2B TRPC6 TTK TXN UBA1 USP5 VCP VDAC2 XPO1

Column: 42003_2024_6140_MOESM4_ESM.xlsx-Supplementary_Data_2-Unnamed_7
Genes (61): ABCG2 ASAH1 ATP1A4 ATP5MGL AURKA AURKB AXIN1 BCL2L1 BIRC5 CA13 CCR4 CDA CDK6 CERS5 CLTC CTNNB1 DDB1 EIF5B ERBB3 ERBB4 ESR2 FASN FGFR3 FOLH1 HDAC1 HDAC6 HGF IGF1 INTS4 KDM4B KDM6B KIF11 KPNB1 LYPLA1 MED14 NOTCH2 NOTCH4 NUP58 PI4KB PIK3CD PLK1 POLA1 POLA2 POLE PPP2CA PSMB2 PTGER4 PTK2 RAC1 RPL10 RPL7A RRM1 SFPQ STAT5B TNFRSF9 TRIO TRPV4 UBA1 UGCG USP5 XPO1

Column: 42003_2024_6140_MOESM4_ESM.xlsx-Supplementary_Data_2-Unnamed_8
Genes (20): AURKB BIRC5 CLTC DDB1 EIF5B HGF INTS4 KIF11 KPNB1 MED14 POLA1 PPP2CA PSMB2 RAC1 RPL7A RRM1 SFPQ UBA1 USP5 XPO1

Column: 42003_2024_6140_MOESM4_ESM.xlsx-Supplementary_Data_3-Supplementary_Data_3_PEDS_0041_T1_comparison_of_KPT330_treated_cells_vs_DMSO_control
Genes (1070): ABCA1 ABCA12 ABCA7 ABCC6 ABTB1 ACBD7 ACER2 ACHE ACTA2 ACTG2 ACTL10 ACVR1 ACVRL1 ADAMTS1 ADAMTS14 ADAMTS15 ADCY2 ADGRB1 AGPAT5 AGTR1 AHRR AKAP5 AKR1C1 AKR1C2 AKR1C3 ALDH1A1 ALDH1A2 ALDH1L2 ALDH4A1 ALDOC ALOX5AP ALPP ALS2CL ALYREF AMIGO2 AMPH ANGPT1 ANKRD37 ANLN ANOS1 ANP32B ANP32E AOPEP AP3S2 APBA1 APOE ARHGAP11A ARHGAP19 ARHGAP33 ARHGEF39 ARL4D ARRDC3 ASF1B ASNS ASPM ASRGL1 ATAD2 ATAD3A ATAD5 ATCAY ATOH8 ATOSA ATOSB ATP1B2 ATP6V1C1 ATP6V1H AUNIP AURKA AURKB AUTS2 AVPI1 AXIN2 B3GNT7 B3GNT8 B4GALT2 B4GALT6 BAHCC1 BARD1 BBC3 BCL2L12 BDNF BEND6 BEX1 BEX2 BIRC5 BLM BMAL2 BORA BRCA1 BRCA2 BRIP1 BTG2 BTN2A2 BUB1 BUB1B C1RL C1orf115 C1orf21 C21orf58 C2CD3 C3 C4orf46 C5AR1 C5orf46 CACNA2D2 CALD1 CAMSAP3 CAND2 CAPN5 CAPN6 CARD10 CARF CASZ1 CBX2 CBX5 CCDC138 CCDC177 CCDC18 CCDC184 CCDC34 CCN1 CCN2 CCNA2 CCNB1 CCNB2 CCNE1 CCNE2 CCNF CCNG2 CD274 CDC20 CDC25A CDC25C CDC45 CDC6 CDC7 CDCA2 CDCA3 CDCA4 CDCA5 CDCA7 CDCA7L CDCA8 CDH12 CDH4 CDK1 CDKN1A CDKN2C CDKN3 CDT1 CEACAM1 CELF6 CEMIP2 CENPA CENPE CENPF CENPH CENPI CENPK CENPL CENPM CENPN CENPO CENPP CENPU CENPW CEP128 CEP152 CEP55 CEP83 CERS1 CES1 CFAP263 CHAF1A CHEK1 CHRAC1 CHRNA5 CHST3 CHST7 CHTF18 CIP2A CIRBP CIT CITED4 CKAP2 CKAP2L CKLF CKS1B CKS2 CLCN2 CLDN1 CLEC7A CLMP CLSPN CLUL1 CMBL CMC2 CNIH2 CNN1 CNNM1 CNTRL COG4 COL8A1 COLEC12 COQ2 CPEB2 CPEB4 CPM CPT1A CRELD2 CRIM1 CROT CRYAB CRYBG1 CSE1L CSRNP3 CTSL CTSV CTU2 CTXN1 CUBN CUX2 CX3CL1 CXADR CXCL12 CYFIP2 CYGB DBF4 DBF4B DCLK2 DDIAS DDIT3 DEK DEPDC1 DEPDC1B DERA DHFR DIAPH3 DIO2 DLGAP5 DMD DNA2 DNAI3 DNAJC10 DNAJC9 DNAL1 DNMT1 DOCK8 DONSON DPH6 DPYSL5 DRAM1 DRAXIN DSCAML1 DSCC1 DSN1 DTL DTX1 DTYMK DUSP15 DUSP6 DUT DYNC2I2 E2F1 E2F2 E2F8 EBF3 ECT2 EDN1 EGF EIF4EBP1 ELFN1 EME1 EMILIN3 EN1 ENC1 ENTREP1 EPDR1 EPG5 EPHA2 EPHB3 EPPK1 ERCC6 ERCC6L ERI1 ESCO2 ESPL1 ESPNL EVA1A EXO1 EXOSC8 EYA1 EZH2 FABP5 FADS1 FAF1 FAM111B FAM13C FAM163B FAM43B FANCA FANCC FANCD2 FANCG FANCI FARSB FAS FBXO2 FBXO32 FBXO4 FBXO44 FBXW7 FBXW8 FDXR FEN1 FGF1 FGF17 FGF2 FGF9 FIGNL1 FIRRM FKBP4 FKBP5 FLCN FMN2 FN3K FOLH1 FOXM1 FOXO3B FOXS1 FRY FZD10 FZD6 GABRA2 GADD45B GADL1 GAL3ST4 GALNT16 GALNT6 GAP43 GART GAS2L3 GATA2 GBP1 GBP2 GCNT4 GCSH GDF15 GDF5 GEM GGCT GINS1 GINS2 GINS3 GINS4 GK GLI1 GMNN GMPPB GNG2 GOLGA7B GPC6 GPCPD1 GPD2 GPER1 GPNMB GPR137C GPR183 GPR27 GPRC5C GPRIN1 GPSM2 GRB14 GRHL3 GRK6 GSN GTF3A GTPBP6 GTSE1 GUCY1A1 GUCY1A2 H2AX H3C6 HACD2 HAP1 HAS2 HASPIN HAUS1 HAUS4 HAUS7 HAUS8 HELLS HELZ2 HERC5 HES2 HIC1 HIP1 HIRIP3 HJURP HLA-B HLA-DMB HLA-DRB1 HLA-E HLA-F HLCS HMBS HMGA1 HMGB1 HMGB2 HMGXB4 HMMR HNRNPAB HNRNPC HNRNPDL HRCT1 HS6ST2 HSD17B14 HSD17B2 HSD17B6 HSPA1A HSPA1B HSPA2 HSPA4L HSPB8 HSPH1 HTR1D ICOSLG ID1 IER3 IER5L IFFO2 IFI16 IFI27 IFI44 IFI6 IFIT1 IGF2BP3 IGFL2 IKZF2 IL1R1 IMPACT INCENP INHBA INHBE INKA2 INMT INPP5D INSYN2A INTS6L IQGAP3 IRAG1 IRF7 ISG15 ISM1 ITGA2 ITGB3BP ITIH5 ITPRIP IVL JAG1 JPH2 KCNG2 KCNK3 KCNMA1 KDM6A KIF11 KIF14 KIF15 KIF18B KIF20A KIF20B KIF22 KIF23 KIF24 KIF2C KIF4A KIFC1 KIT KLF5 KLHL24 KLRD1 KNL1 KNSTRN KNTC1 KPNA2 KPNB1 KRT18 KRT19 KRT4 KRT5 KRT81 LAMA1 LAMP3 LAMP5 LATS2 LAYN LBH LBR LDAF1 LGMN LIG3 LIMS2 LIN7A LLGL2 LMF1 LMNB1 LMNB2 LMOD1 LMTK1 LOC102724428 LOC728392 LONRF2 LPAR1 LPCAT2 LRATD2 LRP11 LRR1 LRRC20 LRRC49 LRRC4B LRRC51 LRRCC1 LSM4 LURAP1L LYN MACF1 MAD2L1 MAFF MAFK MAMDC2 MANSC4 MAP3K20 MAP6 MAP7D3 MARCHF4 MARCOL MASTL MAZ MBNL3 MBP MCM10 MCM2 MCM3 MCM4 MCM5 MCM6 MCM7 MCM8 MCUB MDM2 MEGF10 MELK METRN METTL14 MGST1 MIS18A MIS18BP1 MKI67 MLH3 MLIP MMD MME MMP16 MMP24 MND1 MNS1 MOB3B MOXD1 MPHOSPH9 MR1 MRNIP MSH2 MSX1 MTHFD1 MTHFD2 MXD3 MXRA5 MYBL2 MYBPH MYCN MYCT1 MYL7 MYO19 MZT1 NAA15 NADK2 NASP NAT1 NCAM1 NCAPD2 NCAPD3 NCAPG NCAPG2 NCAPH NCOA3 NDC1 NDC80 NDE1 NDRG1 NEIL3 NEK2 NEK7 NEMP1 NETO2 NGF NGFR NIPAL3 NKX2-5 NLN NME3 NOX4 NPBWR1 NPM3 NPPB NPTX1 NPTX2 NRG1 NRM NRP1 NSD2 NSMCE4A NTN4 NTNG2 NUAK2 NUCKS1 NUF2 NUP107 NUP210 NUP35 NUP37 NUP85 NUSAP1 NYAP1 NYAP2 OARD1 ODAD2 ODF2 OGFR OIP5 OLR1 OPCML OPTN ORC1 ORC3 ORC6 OSBPL3 OSGIN1 OXCT1 PADI1 PADI2 PAICS PANK1 PAQR4 PARM1 PARP1 PARP14 PARP9 PARPBP PBK PBXIP1 PCDH1 PCDH10 PCDH17 PCDHAC2 PCK1 PCLAF PCLO PCSK2 PCYT2 PDE3B PDK4 PGAM5 PGM2L1 PGP PHF19 PHGDH PHLDA2 PHLDA3 PHYH PI4K2B PIDD1 PIF1 PIGW PIK3R1 PIK3R5 PIMREG PKIA PKMYT1 PKNOX2 PLCD1 PLCD4 PLEKHA7 PLEKHG4 PLEKHH2 PLK1 PLK3 PLK4 PLPP1 PLPP3 PLXDC1 PLXNB3 PMS1 POC1A POLA1 POLA2 POLD1 POLD2 POLD3 POLE POLE2 POLQ POLR1E PPDPF PPFIA4 PPIH PPM1D PPME1 PPP1R12B PPP1R3B PRC1 PREPL PRIM1 PRL PRMT5 PROM1 PRR11 PRRG4 PRRX1 PRSS35 PSMC3IP PSRC1 PSTPIP2 PTGER3 PTGR3 PTHLH PTP4A1 PTPN13 PTPRE PTTG1 PTX3 PWWP3B PXMP2 PXYLP1 PYCR1 RAB23 RAB7B RACGAP1 RAD51 RAD51AP1 RAD54B RAD54L RAET1G RANBP1 RANBP3L RAP1B RAP1GDS1 RASSF1 RBBP8 RBL1 RBM3 RBMX RCAN1 RCAN2 RCC1 RECQL4 REXO5 RFC2 RFC3 RFC4 RFC5 RFWD3 RGS5 RGS9 RHNO1 RHPN2 RIMKLB RMI1 RNASEH2A RNASET2 RNF122 RNF138 RNF150 RNF217 RNF44 ROBO2 RPL10A RPL22L1 RPL3 RPRD1B RPS6KA6 RRM1 RRM2 RRP15 RTEL1 RTKN2 RTL5 RTN4R RUMY2 RUMY3 RUMY4 RUNX2 S100A4 S1PR2 S1PR5 SACK1D SAE1 SAMD11 SAMD9 SAPCD2 SASS6 SBSPON SCFD2 SCLT1 SCMH1 SCN4B SCN9A SDHAF3 SELPLG SEMA3A SEMA3E SEMA3G SERPINB7 SESN1 SFRP2 SFXN2 SGIP1 SGO1 SGO2 SH3RF2 SH3TC1 SHCBP1 SHFL SHISA3 SIGMAR1 SIK1 SIPA1 SKA1 SKA2 SKA3 SLC16A14 SLC16A4 SLC16A6 SLC16A9 SLC17A7 SLC18A3 SLC1A3 SLC22A1 SLC22A15 SLC22A17 SLC22A23 SLC25A10 SLC25A4 SLC25A5 SLC2A3 SLC30A1 SLC30A2 SLC43A2 SLC44A2 SLC52A1 SLC5A3 SLC5A7 SLC7A2 SLC9A2 SLCO2A1 SLFN11 SLFN13 SLFNL1 SMC1A SMC2 SMC4 SMCO3 SNAPC1 SNRNP40 SNRPA SOCS2 SOCS3 SORBS1 SORBS2 SORCS3 SPA17 SPACA6 SPAG5 SPC24 SPC25 SPINK6 SPINT1 SPOCK2 SPP1 SPTB SRGAP2B SRGAP3 SRM SRSF2 SSTR2 SSX2IP ST6GALNAC5 ST7 ST8SIA2 STARD4 STC1 STEAP4 STIL STING1 STK32A STK38L SUCLG2 SULT1C2 SUSD2 SUV39H1 SUV39H2 SVEP1 SYNE1 SYNE2 SYNM SYNPO2 SYTL5 TACC3 TAGLN TAMALIN TAP1 TBC1D4 TBL1X TBL1XR1 TBX2 TCF19 TCIM TCOF1 TDRP TECPR2 TEDC1 TEDC2 TEX15 TFAP2A TFPI2 THRAP3 THSD4 TICRR TIGAR TIMELESS TIMP3 TIPE1 TK1 TLCD3A TLL1 TLR3 TMCC2 TMEM154 TMEM179 TMEM217 TMEM25 TMEM35A TMEM74B TMEM87B TMEM97 TNFRSF10A TNFRSF10B TNFRSF11B TNFRSF6B TNFSF18 TNFSF4 TNFSF9 TNMD TNNC1 TNS2 TOB1 TOGARAM2 TONSL TOP2A TP53I3 TP53INP1 TP53INP2 TPD52L1 TPPP TPX2 TRA2B TRABD2B TRAF4 TRAIP TRANK1 TRAP1 TREM2 TRIM21 TRIM22 TRIM25 TRIM38 TRIM8 TRIP13 TRPA1 TRPM4 TSEN15 TSPAN10 TTF2 TTK TTL TTLL5 TUBA1B TUBB4A TUBG1 TUBGCP5 TYMP TYMS TYSND1 TZMP1 UAP1L1 UBE2C UBE2S UBE2T UFSP2 UHRF1 ULBP2 UNC80 UQCC2 USP1 USP13 UTP20 VAMP1 VAMP2 VARS1 VASH2 VIP VPS37D VRK1 VSIR WARS1 WDHD1 WDR62 WDR76 WHRN WNT11 WNT16 XPO1 XRCC1 XRCC2 XXYLT1 YPEL5 ZBTB25 ZC3H12A ZC3HAV1 ZCCHC12 ZFYVE1 ZFYVE27 ZNF160 ZNF185 ZNF224 ZNF337 ZNF367 ZNF431 ZNF433 ZNF44 ZNF442 ZNF480 ZNF492 ZNF530 ZNF561 ZNF563 ZNF564 ZNF600 ZNF615 ZNF625 ZNF665 ZNF674 ZNF679 ZNF703 ZNF763 ZNF844 ZNFX1 ZNRF2 ZSWIM4 ZWILCH ZWINT

Column: 42003_2024_6140_MOESM4_ESM.xlsx-Supplementary_Data_3-Unnamed_7
Genes (1074): ABCA1 ABCA12 ABCA7 ABCC6 ABTB1 ACBD7 ACER2 ACHE ACTA2 ACTG2 ACTL10 ACVR1 ACVRL1 ADAMTS1 ADAMTS14 ADAMTS15 ADCY2 ADGRB1 AGPAT5 AGTR1 AHRR AKAP5 AKR1C1 AKR1C2 AKR1C3 ALDH1A1 ALDH1A2 ALDH1L2 ALDH4A1 ALDOC ALOX5AP ALPP ALS2CL ALYREF AMIGO2 AMPH ANGPT1 ANKRD37 ANLN ANOS1 ANP32B ANP32E AOPEP AP3S2 APBA1 APOE ARHGAP11A ARHGAP19 ARHGAP33 ARHGEF39 ARL4D ARRDC3 ASF1B ASNS ASPM ASRGL1 ATAD2 ATAD3A ATAD5 ATCAY ATOH8 ATOSA ATOSB ATP1B2 ATP6V1C1 ATP6V1H AUNIP AURKA AURKB AUTS2 AVPI1 AXIN2 B3GNT7 B3GNT8 B4GALT2 B4GALT6 BAHCC1 BARD1 BBC3 BCL2L12 BDNF BEND6 BEX1 BEX2 BIRC5 BLM BMAL2 BORA BRCA1 BRCA2 BRIP1 BTG2 BTN2A2 BUB1 BUB1B C1RL C1orf115 C1orf21 C21orf58 C2CD3 C3 C4orf46 C5AR1 C5orf46 CACNA2D2 CALD1 CAMSAP3 CAND2 CAPN5 CAPN6 CARD10 CARF CASZ1 CBX2 CBX5 CCDC138 CCDC177 CCDC18 CCDC184 CCDC34 CCN1 CCN2 CCNA2 CCNB1 CCNB2 CCNE1 CCNE2 CCNF CCNG2 CD274 CDC20 CDC25A CDC25C CDC45 CDC6 CDC7 CDCA2 CDCA3 CDCA4 CDCA5 CDCA7 CDCA7L CDCA8 CDH12 CDH4 CDK1 CDKN1A CDKN2C CDKN3 CDT1 CEACAM1 CELF6 CEMIP2 CENPA CENPE CENPF CENPH CENPI CENPK CENPL CENPM CENPN CENPO CENPP CENPU CENPW CEP128 CEP152 CEP55 CEP83 CERS1 CES1 CFAP263 CHAF1A CHEK1 CHRAC1 CHRNA5 CHST3 CHST7 CHTF18 CIP2A CIRBP CIT CITED4 CKAP2 CKAP2L CKLF CKS1B CKS2 CLCN2 CLDN1 CLEC7A CLMP CLSPN CLUL1 CMBL CMC2 CNIH2 CNN1 CNNM1 CNTRL COG4 COL8A1 COLEC12 COQ2 CPEB2 CPEB4 CPM CPT1A CRELD2 CRIM1 CROT CRYAB CRYBG1 CSE1L CSRNP3 CTSL CTSV CTU2 CTXN1 CUBN CUX2 CX3CL1 CXADR CXCL12 CYFIP2 CYGB DBF4 DBF4B DCLK2 DDIAS DDIT3 DEK DEPDC1 DEPDC1B DERA DHFR DIAPH3 DIO2 DLGAP5 DMD DNA2 DNAI3 DNAJC10 DNAJC9 DNAL1 DNMT1 DOCK8 DONSON DPH6 DPYSL5 DRAM1 DRAXIN DSCAML1 DSCC1 DSN1 DTL DTX1 DTYMK DUSP15 DUSP6 DUT DYNC2I2 E2F1 E2F2 E2F8 EBF3 ECT2 EDN1 EGF EIF4EBP1 ELFN1 EME1 EMILIN3 EN1 ENC1 ENTREP1 EPDR1 EPG5 EPHA2 EPHB3 EPPK1 ERCC6 ERCC6L ERI1 ESCO2 ESPL1 ESPNL EVA1A EXO1 EXOSC8 EYA1 EZH2 FABP5 FADS1 FAF1 FAM111B FAM13C FAM163B FAM43B FANCA FANCC FANCD2 FANCG FANCI FARSB FAS FBXO2 FBXO32 FBXO4 FBXO44 FBXW7 FBXW8 FDXR FEN1 FGF1 FGF17 FGF2 FGF9 FIGNL1 FIRRM FKBP4 FKBP5 FLCN FMN2 FN3K FOLH1 FOXM1 FOXO3B FOXS1 FRY FZD10 FZD6 GABRA2 GADD45B GADL1 GAL3ST4 GALNT16 GALNT6 GAP43 GART GAS2L3 GATA2 GBP1 GBP2 GCNT4 GCSH GDF15 GDF5 GEM GGCT GINS1 GINS2 GINS3 GINS4 GK GLI1 GMNN GMPPB GNG2 GOLGA7B GPC6 GPCPD1 GPD2 GPER1 GPNMB GPR137C GPR183 GPR27 GPRC5C GPRIN1 GPSM2 GRB14 GRHL3 GRK6 GSN GTF3A GTPBP6 GTSE1 GUCY1A1 GUCY1A2 H2AX H3C6 HACD2 HAP1 HAS2 HASPIN HAUS1 HAUS4 HAUS7 HAUS8 HELLS HELZ2 HERC5 HES2 HIC1 HIP1 HIRIP3 HJURP HLA-B HLA-DMB HLA-DRB1 HLA-E HLA-F HLCS HMBS HMGA1 HMGB1 HMGB2 HMGXB4 HMMR HNRNPAB HNRNPC HNRNPDL HRCT1 HS6ST2 HSD17B14 HSD17B2 HSD17B6 HSPA1A HSPA1B HSPA2 HSPA4L HSPB8 HSPH1 HTR1D ICOSLG ID1 IER3 IER5L IFFO2 IFI16 IFI27 IFI44 IFI6 IFIT1 IGF2BP3 IGFL2 IKZF2 IL1R1 IMPACT INCENP INHBA INHBE INKA2 INMT INPP5D INSYN2A INTS6L IQGAP3 IRAG1 IRF7 ISG15 ISM1 ITGA2 ITGB3BP ITIH5 ITPRIP IVL JAG1 JPH2 KCNG2 KCNK3 KCNMA1 KDM6A KIF11 KIF14 KIF15 KIF18B KIF20A KIF20B KIF22 KIF23 KIF24 KIF2C KIF4A KIFC1 KIT KLF5 KLHL24 KLRD1 KNL1 KNSTRN KNTC1 KPNA2 KPNB1 KRT18 KRT19 KRT4 KRT5 KRT81 KYAT1 LAMA1 LAMP3 LAMP5 LATS2 LAYN LBH LBR LDAF1 LGMN LIG3 LIMS2 LIN7A LLGL2 LMF1 LMNB1 LMNB2 LMOD1 LMTK1 LOC102723996 LOC102724428 LOC728392 LONRF2 LPAR1 LPCAT2 LRATD2 LRP11 LRR1 LRRC20 LRRC49 LRRC4B LRRC51 LRRCC1 LSM4 LURAP1L LYN MACF1 MAD2L1 MAFF MAFK MAMDC2 MANSC4 MAP3K20 MAP6 MAP7D3 MARCHF4 MARCOL MASTL MAZ MBNL3 MBP MCM10 MCM2 MCM3 MCM4 MCM5 MCM6 MCM7 MCM8 MCUB MDM2 MEGF10 MELK METRN METTL14 MGST1 MIS18A MIS18BP1 MKI67 MLH3 MLIP MMD MME MMP16 MMP24 MND1 MNS1 MOB3B MOXD1 MPHOSPH9 MR1 MRNIP MSH2 MSX1 MT-ND6 MTHFD1 MTHFD2 MXD3 MXRA5 MYBL2 MYBPH MYCN MYCT1 MYL7 MYO19 MZT1 NAA15 NADK2 NASP NAT1 NCAM1 NCAPD2 NCAPD3 NCAPG NCAPG2 NCAPH NCOA3 NDC1 NDC80 NDE1 NDRG1 NEIL3 NEK2 NEK7 NEMP1 NETO2 NGF NGFR NIPAL3 NKX2-5 NLN NME3 NOX4 NPBWR1 NPM3 NPPB NPTX1 NPTX2 NRG1 NRM NRP1 NSD2 NSMCE4A NTN4 NTNG2 NUAK2 NUCKS1 NUF2 NUP107 NUP210 NUP35 NUP37 NUP85 NUSAP1 NYAP1 NYAP2 OARD1 ODAD2 ODF2 OGFR OIP5 OLR1 OPCML OPTN ORC1 ORC3 ORC6 OSBPL3 OSGIN1 OXCT1 PADI1 PADI2 PAICS PANK1 PAQR4 PARM1 PARP1 PARP14 PARP9 PARPBP PBK PBXIP1 PCDH1 PCDH10 PCDH17 PCDHAC2 PCK1 PCLAF PCLO PCSK2 PCYT2 PDE3B PDK4 PGAM5 PGM2L1 PGP PHF19 PHGDH PHLDA2 PHLDA3 PHYH PI4K2B PIDD1 PIF1 PIGW PIK3R1 PIK3R5 PIMREG PKIA PKMYT1 PKNOX2 PLCD1 PLCD4 PLEKHA7 PLEKHG4 PLEKHH2 PLK1 PLK3 PLK4 PLPP1 PLPP3 PLXDC1 PLXNB3 PMS1 POC1A POLA1 POLA2 POLD1 POLD2 POLD3 POLE POLE2 POLQ POLR1E PPDPF PPFIA4 PPIH PPM1D PPME1 PPP1R12B PPP1R3B PRC1 PREPL PRIM1 PRL PRMT5 PROM1 PRR11 PRRG4 PRRX1 PRSS35 PSMC3IP PSRC1 PSTPIP2 PTGER3 PTGR3 PTHLH PTP4A1 PTPN13 PTPRE PTTG1 PTX3 PWWP3B PXMP2 PXYLP1 PYCR1 RAB23 RAB7B RACGAP1 RAD51 RAD51AP1 RAD54B RAD54L RAET1G RANBP1 RANBP3L RAP1B RAP1GDS1 RASSF1 RBBP8 RBL1 RBM3 RBMX RCAN1 RCAN2 RCC1 RECQL4 REXO5 RFC2 RFC3 RFC4 RFC5 RFWD3 RGS5 RGS9 RHNO1 RHPN2 RIMKLB RMI1 RNASEH2A RNASET2 RNF122 RNF138 RNF150 RNF217 RNF44 ROBO2 RPL10A RPL22L1 RPL3 RPRD1B RPS6KA6 RRM1 RRM2 RRP15 RTEL1 RTKN2 RTL5 RTN4R RUMY2 RUMY3 RUMY4 RUNX2 S100A4 S1PR2 S1PR5 SACK1D SAE1 SAMD11 SAMD9 SAPCD2 SASS6 SBSPON SCFD2 SCLT1 SCMH1 SCN4B SCN9A SDHAF3 SELPLG SEMA3A SEMA3E SEMA3G SERPINB7 SESN1 SFRP2 SFXN2 SGIP1 SGO1 SGO2 SH3RF2 SH3TC1 SHCBP1 SHFL SHISA3 SIGMAR1 SIK1 SIPA1 SKA1 SKA2 SKA3 SLC16A14 SLC16A4 SLC16A6 SLC16A9 SLC17A7 SLC18A3 SLC1A3 SLC22A1 SLC22A15 SLC22A17 SLC22A23 SLC25A10 SLC25A4 SLC25A5 SLC2A3 SLC30A1 SLC30A2 SLC43A2 SLC44A2 SLC52A1 SLC5A3 SLC5A7 SLC7A2 SLC9A2 SLCO2A1 SLFN11 SLFN13 SLFNL1 SMC1A SMC2 SMC4 SMCO3 SNAPC1 SNRNP40 SNRPA SOCS2 SOCS3 SORBS1 SORBS2 SORCS3 SPA17 SPACA6 SPAG5 SPC24 SPC25 SPINK6 SPINT1 SPOCK2 SPP1 SPTB SRGAP2B SRGAP3 SRM SRSF2 SSTR2 SSX2IP ST6GALNAC5 ST7 ST8SIA2 STARD4 STC1 STEAP4 STIL STING1 STK32A STK38L SUCLG2 SULT1C2 SUSD2 SUV39H1 SUV39H2 SVEP1 SYNE1 SYNE2 SYNM SYNPO2 SYTL5 TACC3 TAGLN TAMALIN TAP1 TBC1D4 TBL1X TBL1XR1 TBX2 TCF19 TCIM TCOF1 TDRP TECPR2 TEDC1 TEDC2 TEX15 TFAP2A TFPI2 THRAP3 THSD4 TICRR TIGAR TIMELESS TIMP3 TIPE1 TK1 TLCD3A TLL1 TLR3 TMCC2 TMEM154 TMEM179 TMEM217 TMEM25 TMEM35A TMEM74B TMEM87B TMEM97 TNFRSF10A TNFRSF10B TNFRSF11B TNFRSF6B TNFSF18 TNFSF4 TNFSF9 TNMD TNNC1 TNS2 TOB1 TOGARAM2 TONSL TOP2A TP53I3 TP53INP1 TP53INP2 TPD52L1 TPPP TPX2 TRA2B TRABD2B TRAF4 TRAIP TRANK1 TRAP1 TREM2 TRIM21 TRIM22 TRIM25 TRIM38 TRIM8 TRIP13 TRPA1 TRPM4 TSEN15 TSPAN10 TTF2 TTK TTL TTLL5 TUBA1B TUBB4A TUBG1 TUBGCP5 TUT1 TYMP TYMS TYSND1 TZMP1 UAP1L1 UBE2C UBE2S UBE2T UFSP2 UHRF1 ULBP2 UNC80 UQCC2 USP1 USP13 UTP20 VAMP1 VAMP2 VARS1 VASH2 VIP VPS37D VRK1 VSIR WARS1 WDHD1 WDR62 WDR76 WHRN WNT11 WNT16 XPO1 XRCC1 XRCC2 XXYLT1 YPEL5 ZBTB25 ZC3H12A ZC3HAV1 ZCCHC12 ZFYVE1 ZFYVE27 ZNF160 ZNF185 ZNF224 ZNF337 ZNF367 ZNF431 ZNF433 ZNF44 ZNF442 ZNF480 ZNF492 ZNF530 ZNF561 ZNF563 ZNF564 ZNF600 ZNF615 ZNF625 ZNF665 ZNF674 ZNF679 ZNF703 ZNF763 ZNF844 ZNFX1 ZNRF2 ZSWIM4 ZWILCH ZWINT

Column: 42003_2024_6140_MOESM4_ESM.xlsx-Supplementary_Data_5-Supplementary_Data_5_shTRIP13_differentially_expressed_genes
Genes (759): ABCA1 ABCB10 ABHD3 ABL1 ACAA2 ACAD11 ACAN ACTA2 ACTB ACTR1A ACVR1 ACVR1B ADAM10 ADAMTS8 ADAMTS9 ADGRE5 ADH5 ADRA1B AEN AFF4 AGO2 AHNAK2 AIF1L AKT2 ALDH4A1 ALKBH5 ALOX12B ANAPC1 ANK1 ANKRD37 ANKRD52 ANLN ANO10 ANO2 ANO6 AP1B1 APLP2 APMAP APOL3 APOL6 AREG ARHGAP6 ARHGEF2 ARHGEF3 ARK2C ARL1 ARL2 ARL6IP5 ARPC3 ARRDC3 ASAH1 ASAH2 ASPM ASTN2 ATF1 ATF3 ATG9A ATP6V1C1 B3GALNT1 B3GALT5 B4GALT4 B4GALT5 BATF2 BCL7A BCL9 BCR BDKRB2 BEST1 BIN2 BLOC1S2 BLOC1S4 BLTP2 BMP2 BNIP3 BOLA3 BPNT2 BRD4 BSDC1 BTD BTG1 BTN3A1 BTN3A2 C1QTNF5 C1QTNF6 C1orf198 C2CD3 C2orf42 C2orf81 C6orf62 C9orf78 CA9 CACUL1 CALD1 CAMK1 CAND2 CARNMT1 CASP7 CAT CCDC117 CCDC32 CCDC74B CCL5 CCN1 CCN2 CCND1 CCNI2 CCNJL CD320 CD46 CD82 CDC42EP2 CDCA7 CDH1 CDIPT CDKN2D CEBPB CEBPG CEP85L CFAP251 CFAP68 CGN CHAC1 CHMP4B CHRDL1 CKAP2 CLEC2B CLEC7A CLIP2 CLSTN2 CMC2 CMPK2 CMTM4 CMTM6 CNTLN CNTNAP1 COL11A1 COL26A1 COLEC12 COX16 CPEB4 CREBL2 CRTAP CRYBG1 CSF1 CSNK1G1 CSTB CTDP1 CTDSPL CTH CXCL10 CYB561A3 CYB5A CYB5R1 CYBRD1 CYCS CYP2U1 CYP51A1 CYTL1 DCHS2 DCP1A DCP1B DDIT3 DDX21 DDX47 DDX59 DDX60 DDX60L DEDD2 DEPDC7 DESI1 DHX58 DMD DMTN DMXL2 DNAI3 DNAJB1 DNAJC25-GNG10 DOK3 DSC3 DTD2 DTX3L DUS4L-BCAP29 DYNC1I2 DYNC2H1 DYRK3 E2F7 EAF1 EBP EDEM3 EFCAB6 EFHD1 EGLN2 EHD2 EIF2AK2 ELL ELOF1 EMILIN3 ENPP4 ENTPD5 EOGT EPDR1 EPSTI1 ERFE ERG28 ERICH5 ERVMER34-1 ETS2 ETV5 ETV7 EXD2 EXOC3L1 EXOC6B EXOSC3 F2R FADS2 FAM131C FAM222B FAM8A1 FANCG FAT2 FAT3 FBLIM1 FBXO2 FBXO22 FBXO3 FBXO33 FBXO39 FES FHL3 FICD FKTN FLNA FLNB FN3KRP FOSB FOSL1 FOXQ1 FPGS FRS2 FTH1 FTL FUCA2 G3BP1 GADD45A GALNT12 GALNT15 GALNT4 GAS6 GATA3 GATAD2A GBP4 GBP5 GCA GCLM GET1 GGACT GLI3 GLIPR1 GLIPR2 GLIS3 GLRB GLT8D2 GMPR2 GNG10 GNG12 GOLGA7 GOT2 GPRASP2 GPT2 GPX7 GRPEL2 GSPT1 GSTCD GTF2B GYG1 H2AC13 H2AC25 H2BC18 H2BC21 H2BC26 H2BC4 H2BC8 H3C10 H3C6 H4C14 H4C15 H4C16 H4C5 H4C8 HACD2 HADH HAPLN3 HAPSTR1 HAUS4 HEATR5B HELLS HELZ2 HERC5 HERC6 HERPUD2 HIRA HMOX1 HSD17B11 HSH2D HSPA1A HSPA1B HSPA6 HYAL2 IBA57 IDH3G IDO1 IDUA IER5L IFI27 IFI35 IFI44 IFI44L IFI6 IFIH1 IFIT1 IFIT2 IFIT3 IFIT5 IFITM1 IGF1R IGFBP2 IGFBP3 IL11RA IL18 IL1RAPL1 IL20RB IL27RA ILDR2 INAFM2 ING1 INHBE INPP5A IPO8 IQGAP2 IRAG1 IRF1 IRF7 IRGM ISG15 ISG20 ISYNA1 ITGA2 ITGA6 ITGB1 ITPKC ITPRIPL2 JUN KCNA5 KCNH5 KCNJ2 KDM3A KDM4C KDM6B KDM7A KHDRBS3 KIAA1549 KIRREL1 KITLG KLF10 KLF2 KLF4 KLHDC3 KLHDC8B KLHL30 KLLN LAMA4 LAMP3 LARP6 LGALSL LGMN LIMK1 LIMS2 LMO7 LMOD1 LOC102723475 LOC107983987 LOX LOXL1 LPCAT4 LRIF1 LRRC1 LRRC8B LYSMD1 MAFF MAFG MAIP1 MAN2A2 MANEA MANSC1 MAP3K1 MAP3K6 MAP6D1 MAPK6 MARCHF8 MARK2 MCAM MED26 MEF2D MFGE8 MFNG MGST2 MICALL1 MIDN MPPE1 MRFAP1 MRPL32 MSANTD3 MSRB3 MSX2 MTF1 MTRR MTSS2 MX1 MX2 MXD1 MYCT1 MYDGF N4BP2 NAA38 NACC1 NAGA NANP NAPA NAPEPLD NCLN NCOA7 NEIL2 NEURL2 NEURL3 NEXN NFAT5 NFIL3 NHLRC3 NIM1K NIPAL1 NIPAL2 NIPSNAP3B NKIRAS1 NKIRAS2 NKX3-1 NMI NMU NOCT NOL3 NOLC1 NPB NPDC1 NRBF2 NUFIP2 NUP210 NUP88 NUSAP1 OAS1 OAS2 OAS3 OASL OGFR OSGIN1 OSGIN2 OSR1 OST4 OTUD1 OTUD7B PANK2 PANX2 PARP10 PARP12 PARP14 PARP9 PCBP3 PCDH17 PCDHB4 PCDHGC4 PCSK2 PCYOX1L PCYT1A PDE1C PDGFC PDK4 PEAR1 PEDS1 PEMT PERP PFKFB3 PFKFB4 PGAM1 PHF11 PHLDB3 PI4KB PIAS2 PIK3IP1 PIM3 PLAU PLCE1 PLEKHM1 PLXNA4 PLXNB2 PM20D2 PMAIP1 POGLUT3 POLR1F POMK PPIF PPOX PPP1R15A PPP4R2 PRADC1 PRDM1 PRELID3A PRELP PRKX PROS1 PROSER2 PROX1 PRRG1 PRUNE1 PSG9 PSMB9 PSMD11 PSMD6 PSTPIP2 PTGES3 PTGFRN PTGIS PTP4A1 PTPRU PTTG1IP PURB PWWP2B PXMP2 RAB20 RAB3B RAB40B RAB5A RAMP1 RANBP17 RAP2B RASSF8 RCC2 RDH11 RECK REEP3 RER1 RGL1 RGS2 RGS5 RHOBTB1 RIGI RITA1 RNASEH2C RNF114 ROS1 RPS10-NUDT3 RPSA RSAD2 RSPO3 RSU1 RTL9 RYBP S1PR2 SACK1G SAMD9 SAMD9L SAMHD1 SCAI SCARA3 SCART1 SCD SECTM1 SEPHS2 SERINC5 SERPINE2 SESN2 SFRP4 SHFL SHH SHROOM1 SIN3A SLC12A9 SLC15A4 SLC16A2 SLC25A25 SLC25A35 SLC25A40 SLC25A44 SLC29A1 SLC30A7 SLC35A5 SLC35B1 SLC35D2 SLC35E1 SLC35G1 SLC39A14 SLC39A6 SLC6A9 SLC9A1 SLCO5A1 SMCR8 SMG7 SMIM13 SMIM43 SMOX SORT1 SOX11 SP110 SP2 SPCS3 SPIN4 SPINK6 SPRED3 SPRYD3 SPX SRD5A1 SSPN STAT1 STAT5B STC1 STC2 STK33 STK38L STX3 STX8 SULT1C4 SYDE1 SYNPO2 SYPL1 SYT2 TAC1 TADA2B TAF13 TAGLN TAP2 TBPL1 TCTN3 TECR TENT5A TGFB1I1 THAP6 THEMIS2 THY1 TIMM21 TIMP2 TIPARP TLE4 TM7SF2 TMED5 TMED7-TICAM2 TMED9 TMEFF1 TMEM109 TMEM11 TMEM117 TMEM127 TMEM14A TMEM150A TMEM168 TMEM170B TMEM175 TMEM178A TMEM181 TMEM200C TMEM216 TMEM254 TMEM35B TMEM43 TMEM50B TMEM64 TMEM97 TMEM9B TMT1A TNFAIP6 TNFSF13B TNFSF18 TNRC6C TOR1B TOX3 TP53I11 TPCN1 TPRG1L TRAPPC8 TREM1 TRHDE TRIB2 TRIB3 TRIM14 TRIM21 TRIM25 TRIM55 TRIP13 TRMO TRPC1 TRPV2 TSC22D2 TSPAN2 TTBK1 TUBB3 TXNDC16 TXNDC9 TYMS UBA6 UBAC2 UBE2L6 UBE2Q1 UBE2W UBE4A UBR7 UCP2 UNG UNKL UQCR11 USP18 VASP VCL VEGFA VGF VMA21 VMA22 VPS13A WDR76 WHRN WWC3 XAF1 XBP1 YRDC YWHAG YY2 ZBED4 ZBTB2 ZBTB43 ZCCHC2 ZFHX2 ZFYVE21 ZNF180 ZNF185 ZNF267 ZNF324 ZNF408 ZNF426 ZNF468 ZNF493 ZNF503 ZNF592 ZNF646 ZNF654 ZNF703 ZNF764 ZNF789 ZNF79 ZNF804A ZNF829 ZNF853 ZNFX1 ZRANB1 ZSCAN18

Column: 42003_2024_6140_MOESM4_ESM.xlsx-Supplementary_Data_5-Unnamed_7
Genes (760): ABCA1 ABCB10 ABHD3 ABL1 ACAA2 ACAD11 ACAN ACTA2 ACTB ACTR1A ACVR1 ACVR1B ADAM10 ADAMTS8 ADAMTS9 ADGRE5 ADH5 ADRA1B AEN AFF4 AGO2 AHNAK2 AIF1L AKT2 ALDH4A1 ALKBH5 ALOX12B ANAPC1 ANK1 ANKRD37 ANKRD52 ANLN ANO10 ANO2 ANO6 AP1B1 APLP2 APMAP APOL3 APOL6 AREG ARHGAP6 ARHGEF2 ARHGEF3 ARK2C ARL1 ARL2 ARL6IP5 ARPC3 ARRDC3 ASAH1 ASAH2 ASPM ASTN2 ATF1 ATF3 ATG9A ATP6V1C1 B3GALNT1 B3GALT5 B4GALT4 B4GALT5 BATF2 BCL7A BCL9 BCR BDKRB2 BEST1 BIN2 BLOC1S2 BLOC1S4 BLTP2 BMP2 BNIP3 BOLA3 BPNT2 BRD4 BSDC1 BTD BTG1 BTN3A1 BTN3A2 C1QTNF5 C1QTNF6 C1orf198 C2CD3 C2orf42 C2orf81 C6orf62 C9orf78 CA9 CACUL1 CALD1 CAMK1 CAND2 CARNMT1 CASP7 CAT CCDC117 CCDC32 CCDC74B CCL5 CCN1 CCN2 CCND1 CCNI2 CCNJL CD320 CD46 CD82 CDC42EP2 CDCA7 CDH1 CDIPT CDKN2D CEBPB CEBPG CEP85L CFAP251 CFAP68 CGN CHAC1 CHMP4B CHRDL1 CKAP2 CLEC2B CLEC7A CLIP2 CLSTN2 CMC2 CMPK2 CMTM4 CMTM6 CNTLN CNTNAP1 COL11A1 COL26A1 COLEC12 COX16 CPEB4 CREBL2 CRTAP CRYBG1 CSF1 CSNK1G1 CSTB CTDP1 CTDSPL CTH CXCL10 CYB561A3 CYB5A CYB5R1 CYBRD1 CYCS CYP2U1 CYP51A1 CYTL1 DCHS2 DCP1A DCP1B DDIT3 DDX21 DDX47 DDX59 DDX60 DDX60L DEDD2 DEPDC7 DESI1 DHX58 DMD DMTN DMXL2 DNAI3 DNAJB1 DNAJC25-GNG10 DOK3 DSC3 DTD2 DTX3L DUS4L-BCAP29 DYNC1I2 DYNC2H1 DYRK3 E2F7 EAF1 EBP EDEM3 EFCAB6 EFHD1 EGLN2 EHD2 EIF2AK2 ELL ELOF1 EMILIN3 ENPP4 ENTPD5 EOGT EPDR1 EPSTI1 ERFE ERG28 ERICH5 ERVMER34-1 ETS2 ETV5 ETV7 EXD2 EXOC3L1 EXOC6B EXOSC3 F2R FADS2 FAM131C FAM222B FAM8A1 FANCG FAT2 FAT3 FBLIM1 FBXO2 FBXO22 FBXO3 FBXO33 FBXO39 FES FHL3 FICD FKTN FLNA FLNB FN3KRP FOSB FOSL1 FOXQ1 FPGS FRS2 FTH1 FTL FUCA2 G3BP1 GADD45A GALNT12 GALNT15 GALNT4 GAS6 GATA3 GATAD2A GBP4 GBP5 GCA GCLM GET1 GGACT GLI3 GLIPR1 GLIPR2 GLIS3 GLRB GLT8D2 GMPR2 GNG10 GNG12 GOLGA7 GOT2 GPRASP2 GPT2 GPX7 GRPEL2 GSPT1 GSTCD GTF2B GYG1 H2AC13 H2AC25 H2BC18 H2BC21 H2BC26 H2BC4 H2BC8 H3C10 H3C6 H4C14 H4C15 H4C16 H4C5 H4C8 HACD2 HADH HAPLN3 HAPSTR1 HAUS4 HEATR5B HELLS HELZ2 HERC5 HERC6 HERPUD2 HIRA HMOX1 HSD17B11 HSH2D HSPA1A HSPA1B HSPA6 HYAL2 IBA57 IDH3G IDO1 IDUA IER5L IFI27 IFI35 IFI44 IFI44L IFI6 IFIH1 IFIT1 IFIT2 IFIT3 IFIT5 IFITM1 IGF1R IGFBP2 IGFBP3 IL11RA IL18 IL1RAPL1 IL20RB IL27RA ILDR2 INAFM2 ING1 INHBE INPP5A IPO8 IQGAP2 IRAG1 IRF1 IRF7 IRGM ISG15 ISG20 ISYNA1 ITGA2 ITGA6 ITGB1 ITPKC ITPRIPL2 JUN KCNA5 KCNH5 KCNJ2 KDM3A KDM4C KDM6B KDM7A KHDRBS3 KIAA1549 KIRREL1 KITLG KLF10 KLF2 KLF4 KLHDC3 KLHDC8B KLHL30 KLLN LAMA4 LAMP3 LARP6 LGALSL LGMN LIMK1 LIMS2 LMO7 LMOD1 LOC102723475 LOC107983987 LOX LOXL1 LPCAT4 LRIF1 LRRC1 LRRC8B LYSMD1 MAFF MAFG MAIP1 MAN2A2 MANEA MANSC1 MAP3K1 MAP3K6 MAP6D1 MAPK6 MARCHF8 MARK2 MCAM MED26 MEF2D MFGE8 MFNG MGST2 MICALL1 MIDN MPPE1 MRFAP1 MRPL32 MSANTD3 MSRB3 MSX2 MT-ND3 MTF1 MTRR MTSS2 MX1 MX2 MXD1 MYCT1 MYDGF N4BP2 NAA38 NACC1 NAGA NANP NAPA NAPEPLD NCLN NCOA7 NEIL2 NEURL2 NEURL3 NEXN NFAT5 NFIL3 NHLRC3 NIM1K NIPAL1 NIPAL2 NIPSNAP3B NKIRAS1 NKIRAS2 NKX3-1 NMI NMU NOCT NOL3 NOLC1 NPB NPDC1 NRBF2 NUFIP2 NUP210 NUP88 NUSAP1 OAS1 OAS2 OAS3 OASL OGFR OSGIN1 OSGIN2 OSR1 OST4 OTUD1 OTUD7B PANK2 PANX2 PARP10 PARP12 PARP14 PARP9 PCBP3 PCDH17 PCDHB4 PCDHGC4 PCSK2 PCYOX1L PCYT1A PDE1C PDGFC PDK4 PEAR1 PEDS1 PEMT PERP PFKFB3 PFKFB4 PGAM1 PHF11 PHLDB3 PI4KB PIAS2 PIK3IP1 PIM3 PLAU PLCE1 PLEKHM1 PLXNA4 PLXNB2 PM20D2 PMAIP1 POGLUT3 POLR1F POMK PPIF PPOX PPP1R15A PPP4R2 PRADC1 PRDM1 PRELID3A PRELP PRKX PROS1 PROSER2 PROX1 PRRG1 PRUNE1 PSG9 PSMB9 PSMD11 PSMD6 PSTPIP2 PTGES3 PTGFRN PTGIS PTP4A1 PTPRU PTTG1IP PURB PWWP2B PXMP2 RAB20 RAB3B RAB40B RAB5A RAMP1 RANBP17 RAP2B RASSF8 RCC2 RDH11 RECK REEP3 RER1 RGL1 RGS2 RGS5 RHOBTB1 RIGI RITA1 RNASEH2C RNF114 ROS1 RPS10-NUDT3 RPSA RSAD2 RSPO3 RSU1 RTL9 RYBP S1PR2 SACK1G SAMD9 SAMD9L SAMHD1 SCAI SCARA3 SCART1 SCD SECTM1 SEPHS2 SERINC5 SERPINE2 SESN2 SFRP4 SHFL SHH SHROOM1 SIN3A SLC12A9 SLC15A4 SLC16A2 SLC25A25 SLC25A35 SLC25A40 SLC25A44 SLC29A1 SLC30A7 SLC35A5 SLC35B1 SLC35D2 SLC35E1 SLC35G1 SLC39A14 SLC39A6 SLC6A9 SLC9A1 SLCO5A1 SMCR8 SMG7 SMIM13 SMIM43 SMOX SORT1 SOX11 SP110 SP2 SPCS3 SPIN4 SPINK6 SPRED3 SPRYD3 SPX SRD5A1 SSPN STAT1 STAT5B STC1 STC2 STK33 STK38L STX3 STX8 SULT1C4 SYDE1 SYNPO2 SYPL1 SYT2 TAC1 TADA2B TAF13 TAGLN TAP2 TBPL1 TCTN3 TECR TENT5A TGFB1I1 THAP6 THEMIS2 THY1 TIMM21 TIMP2 TIPARP TLE4 TM7SF2 TMED5 TMED7-TICAM2 TMED9 TMEFF1 TMEM109 TMEM11 TMEM117 TMEM127 TMEM14A TMEM150A TMEM168 TMEM170B TMEM175 TMEM178A TMEM181 TMEM200C TMEM216 TMEM254 TMEM35B TMEM43 TMEM50B TMEM64 TMEM97 TMEM9B TMT1A TNFAIP6 TNFSF13B TNFSF18 TNRC6C TOR1B TOX3 TP53I11 TPCN1 TPRG1L TRAPPC8 TREM1 TRHDE TRIB2 TRIB3 TRIM14 TRIM21 TRIM25 TRIM55 TRIP13 TRMO TRPC1 TRPV2 TSC22D2 TSPAN2 TTBK1 TUBB3 TXNDC16 TXNDC9 TYMS UBA6 UBAC2 UBE2L6 UBE2Q1 UBE2W UBE4A UBR7 UCP2 UNG UNKL UQCR11 USP18 VASP VCL VEGFA VGF VMA21 VMA22 VPS13A WDR76 WHRN WWC3 XAF1 XBP1 YRDC YWHAG YY2 ZBED4 ZBTB2 ZBTB43 ZCCHC2 ZFHX2 ZFYVE21 ZNF180 ZNF185 ZNF267 ZNF324 ZNF408 ZNF426 ZNF468 ZNF493 ZNF503 ZNF592 ZNF646 ZNF654 ZNF703 ZNF764 ZNF789 ZNF79 ZNF804A ZNF829 ZNF853 ZNFX1 ZRANB1 ZSCAN18

Column: 42003_2024_6140_MOESM4_ESM.xlsx-Supplementary_Data_7-Supplementary_Data_7_Differentially_Expressed_Genes_in_shTRIP13_and_KPT330_Conditions; 42003_2024_6140_MOESM4_ESM.xlsx-Supplementary_Data_7-Unnamed_1
Genes (65): ABCA1 ALDH4A1 ANKRD37 ANLN ARRDC3 ASPM ATP6V1C1 C2CD3 CAND2 CDCA7 CKAP2 CLEC7A CMC2 COLEC12 CPEB4 DDIT3 DMD DNAI3 EMILIN3 FANCG FBXO2 H3C6 HAUS4 HELLS HELZ2 HERC5 HSPA1A HSPA1B IER5L IFI27 IFI44 IFI6 IFIT1 IRF7 ISG15 ITGA2 LAMP3 MAFF MYCT1 NUP210 NUSAP1 OGFR OSGIN1 PARP14 PARP9 PCDH17 PDK4 PSTPIP2 PTP4A1 PXMP2 S1PR2 SAMD9 SHFL SPINK6 STC1 TMEM97 TNFSF18 TRIM21 TRIM25 TRIP13 TYMS WDR76 WHRN ZNF703 ZNFX1
